Gene lists read by software from the paper's tables and supplementary files (Rummagene). Names were converted to human gene symbols, whatever the organism studied; row order is not kept.

Genes (6): BAG6, C6orf47, MSH5, PRB3, GPANK1, CLIC1
Column: CJP2-10-e70009-s001.pdf-0-Glioblastoma; CJP2-10-e70009-s001.pdf-12-Case

Paper: PMC11540532
